Paper: PMC6367716 (part 1 of 23)
Gene lists read by software from the paper's tables and supplementary files (Rummagene). Names were converted to human gene symbols, whatever the organism studied; row order is not kept.

Column: NIHMS1516330-supplement-10.xlsx-Langerhans-Unnamed_0
Genes (1940): A2ML1, AAK1, ABCC5, ABI1, ABI2, ABI3, ABL2, ABLIM1, ABT1, ACAA1, ACAA2, ACADM, ACAP3, ACBD6, ACOT7, ACSBG1, ACSL4, ACTN1, ACTN4, ACTR2, ACTR3, ACYP2, ADAMTS1, ADAMTS4, ADGRF4, ADGRG1, ADI1, ADIPOR2, ADIRF, ADISSP, ADK, ADM, ADRB2, AFTPH, AGGF1, AGR3, AHCYL1, AHNAK2, AIDA, AIF1, AIP, AJUBA, AK4, AKAP12, AKAP13, AKAP17A, AKAP9, AKR1A1, AKR1B1, AKR1C2, AKR7A2, ALDH2, ALDH3A1, ALDH3A2, ALDH3B2, ALDOA, ALDOC, ALKBH2, ALOX5, ALOX5AP, AMD1, ANAPC11, ANAPC16, ANK3, ANKHD1, ANKIB1, ANKRD11, ANKRD12, ANKRD17, ANKRD22, ANTXR1, ANXA11, ANXA3, ANXA5, ANXA6, ANXA8, ANXA8L1, AOPEP, AP1S2, AP2M1, AP2S1, APCDD1, APEH, APOBEC3A, APOC1, APOE, APOL6, APP, AQP3, AQR, AR, ARAP2, ARC, ARF1, ARF3, ARF6, ARHGAP10, ARHGAP12, ARHGAP18, ARHGDIB, ARHGEF26, ARHGEF35, ARHGEF4, ARID4A, ARID5B, ARIH1, ARL14EP, ARL5B, ARL6IP4, ARMCX1, ARMCX3, ARPC2, ARPC3, ARPC5, ASAP1, ASCL2, ASPA, ASPH, ASPN, ASS1, ASXL1, ATAD3A, ATF3, ATF4, ATF5, ATF6, ATF7IP2, ATG16L2, ATG3, ATG4B, ATP10D, ATP1A1, ATP1B1, ATP2B4, ATP5F1C, ATP5F1E, ATP5MC1, ATP5MG, ATP5PF, ATP6AP2, ATP6V0A1, ATP6V0B, ATP6V0E2, ATP6V1B2, ATP6V1H, ATXN1, ATXN2, B2M, B3GNT2, BAIAP2, BANF1, BASP1, BAZ1A, BAZ1B, BAZ2B, BBOX1, BCAM, BCAN, BCL11A, BCL11B, BCL2, BCL2A1, BCL7A, BDKRB1, BEX3, BEX4, BGN, BLOC1S1, BLOC1S4, BLOC1S6, BMAL1, BNIP2, BPTF, BRD7, BRI3, BRK1, BSDC1, BST2, BTF3, BTG1, BTN3A2, C11orf24, C12orf75, C19orf33, C1GALT1, C1QA, C1QB, C1QC, C1R, C1orf162, C1orf198, C1orf56, C2orf76, C6orf132, CA12, CA2, CACNB4, CACUL1, CACYBP, CADM1, CALCOCO1, CALD1, CALM1, CALML3, CALR, CALU, CAMK1D, CAMLG, CAP1, CAPG, CAPN7, CAPNS2, CAPZA2, CAPZB, CARD19, CASP1, CASP7, CAST, CAT, CAV1, CAV2, CAVIN1, CAVIN3, CBR1, CBR3, CCDC107, CCDC14, CCDC167, CCDC3, CCDC80, CCDC88A, CCL17, CCL2, CCL20, CCL27, CCL28, CCL3, CCL3L3, CCL4, CCL4L2, CCN1, CCNB1IP1, CCNC, CCND1, CCND2, CCNI, CCNT2, CCP110, CCPG1, CD109, CD14, CD151, CD164, CD1A, CD1B, CD1C, CD1E, CD2, CD207, CD2AP, CD36, CD37, CD3D, CD44, CD47, CD52, CD55, CD59, CD63, CD69, CD74, CD81, CD82, CD83, CD86, CD9, CD99, CDC25B, CDC37, CDC42, CDC42BPA, CDC42EP1, CDC42EP4, CDC42SE1, CDC42SE2, CDC50B, CDCA4, CDCA7L, CDH1, CDH13, CDHR1, CDKN2C, CDS1, CEBPA, CEBPB, CEBPD, CEBPG, CEP72, CERS3, CERS4, CETN2, CFAP20, CFD, CFLAR, CGAS, CHAF1A, CHCHD10, CHCHD2, CHD2, CHD6, CHL1, CHMP1A, CHMP1B, CHMP2B, CHMP3, CHMP4B, CHP1, CHST12, CHST2, CHST9, CIMAP1B, CISD2, CKAP2, CKAP4, CKB, CKLF, CKS2, CLCA2, CLDN1, CLDND1, CLEC10A, CLEC12B, CLEC2A, CLEC5A, CLIC1, CLIC4, CLIP4, CLK1, CLNS1A, CLOCK, CLSTN1, CLTB, CLU, CMIP, CMPK1, CNIH4, CNN3, CNOT6L, CNPY3, COA3, COA6, COBL, COL17A1, COL27A1, COL4A5, COL6A2, COL7A1, COMMD5, COMMD6, COMTD1, COPRS, COPZ1, CORO1A, CORO1C, COTL1, COX19, COX5A, COX5B, COX7A2, COXFA4L2, COXFA4L3, CPA4, CPVL, CRABP1, CRABP2, CREM, CRIM1, CRIP2, CROT, CRYAB, CRYBG3, CSF1R, CSKMT, CSNK1A1, CSNK1D, CSNK2B, CSRP1, CSRP2, CST3, CST7, CSTA, CSTB, CTDSPL, CTDSPL2, CTNNAL1, CTNNBIP1, CTNND1, CTSA, CTSD, CTSF, CTSH, CTSL, CTSS, CTTN, CTTNBP2NL, CUL4A, CXADR, CXCL10, CXCL14, CXCL2, CXCL3, CXCL8, CXCR4, CYB561A3, CYB5R1, CYB5R3, CYBB, CYGB, CYP20A1, CYP3A5, CYP4F12, CYSLTR1, CYSTM1, CYTH3, CYTIP, DAAM1, DAB2, DAPL1, DAPP1, DARS1, DAZAP2, DBI, DCN, DCUN1D1, DCXR, DDAH2, DDB2, DDIT4, DDR1, DDX27, DDX49, DDX5, DEFB1, DENND2B, DENND2C, DENR, DHCR24, DIAPH2, DIDO1, DKK3, DLG5, DLK1, DLST, DLX3, DMD, DMKN, DNAJA1, DNAJB1, DNAJB11, DNAJB2, DNAJB4, DNAJB6, DNAJB9, DNAJC10, DNAJC15, DNASE1L3, DNASE2, DNPEP, DNPH1, DOCK1, DPCD, DPH5, DPYSL2, DR1, DRAP1, DSC1, DSC2, DSC3, DSG1, DSG2, DSG3, DSP, DST, DUSP10, DUSP14, DUSP2, DUSP22, DUSP4, DUSP5, DUSP6, DUT, DYNLT3, ECHDC2, ECRG4, ECSIT, EDN1, EDN3, EDNRB, EEIG1, EFEMP1, EFHD2, EFNA1, EFNA3, EFNA4, EFNB2, EGFR, EGLN1, EGR1, EGR2, EHBP1, EHD4, EHF, EI24, EID1, EIF1, EIF2A, EIF2B2, EIF2S3, EIF3D, EIF3E, EIF3F, EIF3G, EIF3H, EIF3I, EIF3L, EIF4A1, EIF4A2, EIF4A3, EIF4B, EIF4E2, EIF6, ELF2, ELL2, ELOA, ELOVL1, ELOVL4, EMB, EML4, EMP1, EMP2, EMP3, EMX2, ENAH, ENO1, ENY2, EPB41, EPB41L2, EPCAM, EPHA2, EPHB3, EPHB6, EPN2, EPOP, EPS8L1, EPSTI1, ERBB2, ERCC1, ERICH1, ERP29, ERRFI1, ESF1, ESRP1, ETF1, ETFA, ETS1, ETS2, EVI2B, EVI5, EVPL, EXOC3, EXOSC10, EXPH5, F11R, F12, F2RL1, FAAP20, FABP5, FABP7, FAM110A, FAM120AOS, FAM13A, FAM53C, FAM89A, FARP2, FAT1, FAT2, FAU, FBLIM1, FBXO17, FBXO27, FBXO32, FCER1A, FCGBP, FCGR2B, FCGRT, FDX1, FERMT1, FGFBP1, FGFR1, FGFR2, FGFR3, FHL1, FHL2, FHL3, FILIP1L, FJX1, FKBP1A, FKBP5, FKBPL, FLNA, FLNB, FLOT1, FMN1, FNBP1, FNBP1L, FOS, FOSB, FOSL2, FOXN3, FOXO3, FOXP1, FRMD4A, FRMD6, FRYL, FRZB, FSCN1, FTH1, FTL, FUOM, FXYD3, FXYD5, FYB1, FYN, FYTTD1, G0S2, G3BP1, GABARAPL1, GABARAPL2, GADD45G, GALK1, GALNT1, GALNT3, GALNT6, GAMT, GAPDH, GAS1, GAS2L3, GAS6, GATA3, GBP1, GBP2, GCA, GCSH, GDI2, GDPD2, GEM, GFOD1, GGA1, GIPC1, GJA1, GJB2, GJB3, GJB6, GLA, GLIPR1, GLIPR2, GLO1, GLRX, GLTP, GLYR1, GMFG, GNA15, GNAI1, GNAI2, GNAL, GNAS, GNB2, GNG11, GNG12, GNG2, GNG5, GNL3, GOLGB1, GOPC, GPBP1, GPC1, GPM6B, GPN3, GPNMB, GPR137B, GPR143, GPR155, GPR183, GPSM2, GPSM3, GPT2, GPX1, GRINA, GRN, GRTP1, GSDMD, GSN, GSTA4, GSTM3, GSTO1, GSTP1, GUK1, GYG1, GYPC, GZMA, GZMB, H1-0, H2AC25, H2AC6, H2AZ1, H2AZ2, H2BC11, H3-3A, H3-3B, HACD3, HAUS2, HBEGF, HCAR2, HCK, HCST, HDIP1, HDLBP, HEATR1, HERPUD1, HES1, HES2, HES4, HIF1A, HILPDA, HINT1, HIP1, HIPK1, HIPK2, HK1, HLA-A, HLA-B, HLA-C, HLA-DMA, HLA-DMB, HLA-DPA1, HLA-DPB1, HLA-DQA1, HLA-DQA2, HLA-DQB1, HLA-DQB2, HLA-DRA, HLA-DRB1, HLA-DRB5, HLA-E, HLA-F, HLTF, HMCES, HMGB1, HMGB3, HMGN1, HMGN2, HMGN5, HMOX1, HMOX2, HNMT, HNRNPA0, HNRNPA1, HNRNPAB, HNRNPH2, HOPX, HOXA7, HOXA9, HOXC10, HOXC9, HPCAL1, HPF1, HPGD, HPGDS, HPRT1, HPS5, HR, HRAS, HRH1, HRH2, HSD17B12, HSP90AB1, HSPA1A, HSPA1B, HSPB1, HSPB8, HSPE1, HSPH1, HTATIP2, HTRA1, HYI, ICAM3, ID1, ID4, IDH2, IDS, IER2, IER3, IER5, IER5L, IFFO2, IFI16, IFI27, IFI27L2, IFI44, IFI44L, IFI6, IFIT1, IFITM1, IFITM2, IFNGR1, IFNGR2, IFRD1, IGF2, IGFBP3, IGFBP4, IGFBP5, IGFBP7, IGSF3, IL13RA1, IL17RE, IL18, IL1B, IL20RA, IL20RB, IL32, IL34, IL4I1, IL7R, ILF3, IMPA2, INAVA, ING2, INHBA, INKA1, INO80, INO80C, INO80D, INPP4B, INSIG1, IPMK, IRAG2, IRF1, IRF2, IRF4, IRF6, IRS2, IRX2, IRX3, IRX4, ISCU, ISG15, ISG20, ITGA2, ITGA3, ITGAE, ITGAV, ITGB1, ITGB1BP1, ITGB2, ITGB4, ITGB8, ITM2A, ITM2B, ITM2C, IVNS1ABP, JAG1, JAG2, JAK1, JAML, JMJD1C, JMY, JPT1, JUND, JUP, KCNAB2, KCNJ2, KCNK1, KCTD1, KCTD20, KCTD5, KDM5B, KDM6B, KDSR, KEAP1, KIAA1217, KIF13A, KIF21A, KIF2A, KIF9, KIT, KLC3, KLF3, KLF4, KLF5, KLF6, KLHDC3, KLK11, KLK8, KLRB1, KMT2A, KREMEN2, KRT1, KRT10, KRT14, KRT15, KRT17, KRT18, KRT23, KRT31, KRT5, KRT6A, KRT6B, KRT79, KRT8, KRTDAP, KTN1, LACTB, LAD1, LAGE3, LAMA3, LAMA5, LAMB3, LAMB4, LAMC2, LAMP1, LAMP3, LAMTOR1, LAMTOR5, LAP3, LAPTM4A, LAPTM4B, LARGE2, LCP1, LDHA, LDHB, LDLR, LETMD1, LGALS2, LGALS3, LGALS3BP, LGALS7, LGALS7B, LGI3, LGMN, LGR4, LIMA1, LIMD2, LIPA, LITAF, LMAN1, LMNA, LMNB2, LMO1, LPAR6, LPCAT2, LRATD1, LRRFIP1, LSAMP, LSG1, LSM12, LSM3, LSM8, LSR, LST1, LTB4R, LTB4R2, LTBP1, LTBP3, LTBP4, LURAP1L, LY6D, LY6E, LY86, LYPD3, LYPD6B, LYSMD2, LYST, LYZ, MAB21L4, MACROH2A1, MACROH2A2, MAF, MAFB, MAFF, MANBAL, MAOA, MAP1B, MAP1LC3A, MAP1LC3B, MAP2K1, MAP3K1, MAP3K11, MAP4, MAP4K5, MAP7D1, MAPK1, MAPK13, MAPK6, MAPRE1, MARCHF1, MARCHF5, MARCHF6, MARCKS, MARCKSL1, MAST4, MASTL, MAT2A, MATN2, MAX, MBD2, MBNL1, MBOAT2, MCC, MCL1, MCOLN3, MCUR1, MED13L, MED28, MEF2A, MEF2C, MESD, MET, MFAP1, MFGE8, MFHAS1, MFSD2A, MGLL, MGST3, MIB2, MID1IP1, MIER1, MINDY2, MIS18BP1, MITF, MKLN1, MLEC, MLF1, MMAB, MMP12, MMP17, MMP28, MMP9, MNDA, MOAP1, MOB2, MOB4, MORC3, MORF4L2, MOXD1, MPG, MPZL2, MRPL14, MRPL32, MRPL36, MRPL41, MRPL42, MRPS2, MRRF, MS4A6A, MSC, MSH6, MT-CO2, MT-CO3, MT-CYB, MT-ND2, MT-ND3, MT-ND4, MT1E, MT1F, MT1G, MT1X, MT2A, MTA3, MTCH2, MTERF2, MTPN, MTUS1, MVD, MX1, MXRA5, MYADM, MYC, MYCBP2, MYG1, MYH9, MYL12A, MYL6, MYL9, MYLIP, MYLK, MYO10, MYO1D, MYO6, MYO9A, MYO9B, MZT1, MZT2B, N4BP2, N4BP2L1, NAA10, NAA15, NAA20, NAMPT, NAP1L1, NAPRT, NBAS, NBDY, NBL1, NCK1, NCKAP1, NCKAP5, NCOR2, NDFIP1, NDFIP2, NDRG1, NDRG2, NDUFA12, NDUFA5, NDUFB5, NDUFB7, NDUFC1, NDUFS8, NDUFV2, NEBL, NECTIN1, NECTIN2, NEDD9, NEU1, NFATC3, NFIA, NFIB, NFIC, NFIX, NFKB2, NFKBID, NFKBIE, NFKBIZ, NHERF1, NIN, NISCH, NKRF, NLRP1, NME3, NME4, NMRK1, NOB1, NOC3L, NOP10, NOTCH1, NOTCH3, NPC2, NPM3, NPR3, NR1D1, NR3C1, NR4A1, NR4A2, NRARP, NRDC, NREP, NRG1, NRP2, NSG1, NT5C, NTRK2, NUAK2, NUCB2, NUDT1, NUDT14, NUDT15, NUDT3, NUDT4, NUMA1, NUP62, NUPR1, OAS1, OAZ1, ODC1, OFD1, OGFRL1, OLA1, OLFM2, OPTN, ORC6, ORMDL3, OS9, OSBPL8, OSGEP, OST4, OSTC, OTUD1, OTULIN, OTULINL, OVOL1, P2RX7, P2RY1, P2RY13, P3H2, P4HA1, PA2G4, PABPC1, PACSIN2, PACSIN3, PAFAH1B2, PAG1, PAK1, PAK2, PALLD, PALMD, PARD3, PARD6G, PARK7, PARL, PARP14, PARP9, PATJ, PAWR, PAX3, PBDC1, PBX1, PCBD1, PCBP1, PCDH7, PCGF3, PCNP, PCYT1A, PDCD11, PDCD5, PDCD6, PDGFA, PDIA3, PDK4, PDLIM1, PDLIM2, PDLIM4, PDPN, PDXK, PDZK1IP1, PEDS1, PERP, PEX2, PFDN2, PFDN5, PFKP, PFN1, PGAM1, PGAP1, PGP, PHACTR1, PHF11, PHGDH, PHLDA1, PHLDA2, PHLDA3, PHLDB2, PHYHD1, PHYHIP, PIGP, PIK3C2A, PIK3C2G, PIK3C3, PIK3CB, PIK3IP1, PIK3R1, PIM1, PIM2, PITX2, PKIB, PKP1, PKP3, PLAAT3, PLAAT4, PLAC9, PLAT, PLAU, PLD1, PLEK, PLEK2, PLEKHA1, PLEKHA3, PLEKHF1, PLIN2, PLK2, PLLP, PLOD3, PLP1, PLP2, PLPP1, PLPP2, PLPPR4, PLS3, PLSCR1, PLTP, PLXDC2, PMAIP1, PMM1, PMP22, PNO1, POGLUT1, POLR1G, POLR2J3, POMP, PON2, POR, POSTN, POU2F2, POU2F3, POU3F1, PPA1, PPARA, PPFIBP1, PPHLN1, PPIB, PPIF, PPL, PPM1D, PPP1R10, PPP1R12A, PPP1R14B, PPP1R14C, PPP1R15A, PPP1R15B, PPP1R2, PPP2R5C, PPT1, PRC1, PRCP, PRDM1, PRDM2, PRDX1, PRDX2, PRDX3, PRDX4, PRDX6, PRELID1, PRKCB, PRKRA, PRKX, PRLR, PRNP, PRR13, PRR14, PRRC2B, PRRG4, PRSS8, PRXL2A, PSAP, PSAT1, PSEN2, PSMA7, PSMB1, PSMB3, PSMB9, PSMC4, PSMD13, PSME2, PSME4, PTEN, PTGER4, PTGS1, PTGS2, PTK2, PTMS, PTOV1, PTPN1, PTPN12, PTPN13, PTPN14, PTPN2, PTPN6, PTPRA, PTPRC, PTPRE, PTPRF, PTPRZ1, PTRHD1, PURA, PYCARD, PYGL, QPCT, QPRT, RAB11B, RAB13, RAB25, RAB32, RAB34, RAB38, RAB3D, RAB3GAP1, RAB40C, RAB5A, RAB5C, RAB5IF, RAB7B, RAB9A, RAC1, RAC2, RAD9A, RALA, RALB, RAMP1, RAN, RANBP2, RAP1A, RAP2B, RAPGEF5, RAPGEFL1, RARG, RASA2, RASD1, RASGEF1B, RASSF6, RB1, RBBP8, RBMS1, RECQL, REEP5, RERG, RESF1, RETREG1, REX1BD, RGCC, RGS1, RGS10, RGS12, RGS14, RGS16, RGS2, RGS3, RHBDL2, RHEB, RHOB, RHOC, RHOD, RHOG, RHOQ, RHOV, RIC3, RIN2, RLF, RNASE6, RND3, RNF114, RNF130, RNF135, RNF139, RNF141, RNF149, RNF213, RNF24, RNF43, RNF5, RNF7, ROBO1, RORA, RPL10, RPL13, RPL13A, RPL14, RPL15, RPL18A, RPL19, RPL23, RPL26, RPL27, RPL27A, RPL3, RPL32, RPL34, RPL35, RPL35A, RPL36, RPL36AL, RPL4, RPL41, RPL5, RPL6, RPL7, RPL7A, RPL9, RPLP0, RPLP1, RPS11, RPS13, RPS14, RPS15A, RPS16, RPS18, RPS19, RPS19BP1, RPS20, RPS23, RPS24, RPS27, RPS28, RPS3A, RPS4X, RPS4Y1, RPS5, RPS6KA5, RPS6KB2, RPS7, RPS9, RPSA, RRAS2, RSBN1, RSBN1L, RSF1, RSL24D1, RTF2, RTN3, RTN4, RTRAF, RUFY3, RUNX1, RUNX3, RXRA, RYBP, S100A10, S100A11, S100A14, S100A16, S100A2, S100A4, S100A6, S100A7, S100A8, S100A9, S100B, SAC3D1, SACK1B, SACK1C, SACK1F, SACK1G, SAMHD1, SAMSN1, SCAMP4, SCAND1, SCARB2, SCCPDH, SCEL, SCML1, SCO2, SDC1, SDC2, SDC4, SDR16C5, SEC11A, SEC31A, SEC63, SEL1L, SELENOH, SELENOK, SELENOP, SELENOS, SELENOW, SEPTIN1, SERF2, SERPINB1, SERPINB2, SERPINB5, SERPINB6, SERPINB7, SERPINB9, SERPINE2, SERPINF1, SERTAD2, SERTAD4, SETX, SFN, SFRP1, SFT2D2, SFXN1, SGCD, SGMS1, SGMS2, SH3BGRL, SH3BGRL3, SH3GLB2, SH3KBP1, SH3YL1, SHISA5, SIGIRR, SINHCAF, SKI, SKIC8, SLA, SLC18A2, SLC1A4, SLC25A36, SLC25A5, SLC29A1, SLC2A1, SLC2A3, SLC2A4RG, SLC38A1, SLC38A5, SLC40A1, SLC66A3, SLC6A8, SLC71A2, SLC75A1, SLC7A1, SLC7A5, SLC7A8, SLCO3A1, SLPI, SMAD1, SMAD3, SMAGP, SMARCA5, SMC4, SMDT1, SMIM29, SMIM30, SMPD1, SMPDL3A, SMURF2, SNAI1, SNAI2, SNAP29, SNRPB2, SNRPF, SNTB2, SNX3, SOAT1, SOCS1, SOCS2, SOCS6, SOD3, SORT1, SOS1, SOSTDC1, SOWAHC, SOX15, SOX4, SOX6, SOX7, SOX9, SPAG9, SPARC, SPART, SPCS1, SPECC1, SPG21, SPG7, SPI1, SPINK5, SPINT1, SPINT2, SPOP, SPPL2A, SPPL3, SPRY1, SPTBN1, SPTBN2, SQOR, SRGAP2C, SRGAP3, SRGN, SRP72, SRSF5, SS18L2, SSBP3, SSH2, ST14, ST3GAL6, ST6GALNAC2, STAG1, STAP2, STAT1, STAT3, STIM2, STING1, STK17A, STK24, STMN1, STMN3, STOM, STX10, STX16, STXBP6, SUCNR1, SULF2, SUMO2, SUMO3, SUN1, SUN2, SUPT4H1, SURF1, SURF4, SUSD3, SVIL, SVIP, SYAP1, SYNE1, SYNE2, SYNGR1, SYNGR2, SYT8, SYTL1, TACC2, TACSTD2, TALDO1, TANC1, TAOK3, TARS3, TBC1D15, TBC1D4, TBX3, TC2N, TCAF1, TCEA3, TCEAL4, TCEAL8, TCEAL9, TCF25, TCTN3, TECR, TENT5A, TENT5B, TENT5C, TEX9, TFAP2A, TFAP2B, TFPT, TFRC, TGFBR3, TGIF1, THAP2, THBD, THBS2, THOC2, THRA, THSD4, THUMPD3, THYN1, TIAM1, TIFA, TIMP1, TIMP2, TIMP3, TINAGL1, TINCR, TIPARP, TJP1, TLCD3A, TLE4, TLK2, TM2D1, TMBIM1, TMED3, TMED5, TMEM106B, TMEM109, TMEM123, TMEM134, TMEM14B, TMEM14C, TMEM219, TMEM258, TMEM41A, TMEM43, TMEM59, TMEM69, TMEM70, TMEM97, TMEM98, TMEM9B, TMTC3, TNC, TNFAIP2, TNFRSF18, TNFRSF19, TNFRSF1A, TNFSF10, TNIP1, TNIP2, TNIP3, TNNT1, TNS4, TOB1, TOGARAM1, TOR1AIP2, TP53AIP1, TP63, TPBG, TPCN2, TPD52, TPD52L1, TPI1, TPM1, TPM4, TPP1, TPPP3, TPT1, TRA2B, TRABD, TRAPPC6A, TRIB2, TRIM13, TRIM16, TRIM29, TRIM7, TRIP10, TRIP6, TRPM1, TRPM4, TSC22D1, TSEN34, TSHZ2, TSPAN13, TSPAN14, TSTD1, TTC3, TTC32, TTF1, TUBA1B, TUBA4A, TUBB2B, TUBB4B, TUFM, TUSC1, TUSC2, TUT4, TXN, TXNDC17, TXNIP, TYMP, TYROBP, TYRP1, U2AF1, UBA52, UBE2D1, UBE2E1, UBE2E2, UBE2E3, UBE2Q2, UBE2R2, UBE2W, UBE3A, UBR4, UBXN1, UCHL3, UFC1, UGDH, UGP2, ULK3, UPF2, UQCRB, UQCRC1, UQCRH, UROD, USE1, USP10, USP31, USP36, UTP6, UTRN, UVRAG, VAMP2, VAMP5, VAMP8, VAPB, VASP, VAV3, VCF1, VCF2, VCL, VEGFA, VIM, VMP1, VPS29, VSIG8, VSIR, VSNL1, WARS1, WDFY2, WDR3, WDR59, WDR74, WDR83OS, WFDC2, WFDC5, WHAMM, WLS, WNT10A, WNT16, WNT2B, WNT3, WNT7B, WSB1, WWOX, WWTR1, XAF1, XPC, XPO1, XRN1, YAP1, YES1, YIF1A, YPEL3, YPEL5, YTHDC1, YTHDC2, YWHAE, YWHAQ, YWHAZ, ZBED11, ZBED2, ZBTB16, ZC3H8, ZC3HAV1, ZEB2, ZFHX3, ZFP36, ZFP36L1, ZFP36L2, ZFYVE16, ZFYVE21, ZHX1, ZKSCAN1, ZNF106, ZNF277, ZNF296, ZNF331, ZNF33A, ZNF385A, ZNF503, ZNF518A, ZNF703, ZNF706, ZNF721, ZNF750, ZNF800

Column: NIHMS1516330-supplement-10.xlsx-Dendritic-Unnamed_0
Genes (1690): AACS, AAK1, ABCF1, ABHD14B, ABHD17A, ABHD3, ABLIM1, ABR, ABRACL, ABT1, ACADVL, ACAT2, ACBD5, ACIN1, ACOT9, ACOX1, ACP1, ACP5, ACTB, ACTL6A, ACTN1, ACTR2, ACTR3, ACTR6, ACVR1B, ACYP1, ADAMTS1, ADGRG1, ADH5, ADIRF, ADK, ADRB2, ADSS2, AHI1, AHNAK2, AHR, AIF1, AIP, AK3, AKAP13, AKAP9, AKIRIN1, ALCAM, ALDH2, ALDH3A1, ALDH3A2, ALDH7A1, ALDH9A1, ALDOC, ALG14, ALKBH2, ALOX15B, ALOX5AP, ALX1, AMD1, AMOTL1, ANAPC16, ANK3, ANKHD1, ANKRD10, ANKRD28, ANKRD35, ANKRD36, ANKRD36C, ANLN, ANP32B, ANP32E, ANXA11, ANXA2, ANXA5, ANXA8L1, AOPEP, AP1S2, AP2S1, APCDD1, APEX1, APOBEC3C, APOC1, APOE, APPL2, AQP3, AR, ARF1, ARFGAP3, ARGLU1, ARHGAP10, ARHGAP11A, ARHGEF10, ARHGEF12, ARHGEF4, ARID4B, ARID5B, ARL2, ARL3, ARL4D, ARL6IP1, ARL6IP5, ARPC1A, ARPC1B, ARPC2, ARPC3, ARPC5, ARRDC3, ARV1, ASAH1, ASAP1, ASF1A, ASF1B, ASPM, ASXL1, ATAD2, ATAD5, ATF3, ATF5, ATG101, ATG3, ATOX1, ATP1A1, ATP2B4, ATP5F1A, ATP5F1D, ATP5F1E, ATP5IF1, ATP5MC3, ATP5MF, ATP6AP2, ATP6V0E1, ATP6V0E2, ATP6V1A, ATP6V1B2, ATP6V1F, AURKA, AURKB, AUTS2, AZIN1, B2M, BACH1, BAD, BAG3, BAMBI, BARD1, BASP1, BAZ1B, BBC3, BBLN, BCAS2, BCKDK, BCL11B, BCL2A1, BCL2L11, BCLAF1, BDH2, BDKRB1, BDP1, BEX3, BGN, BHLHE40, BHLHE41, BID, BIRC3, BIRC5, BLCAP, BLOC1S1, BLOC1S4, BLVRA, BMP2, BMP4, BMP7, BNIPL, BOC, BOLA1, BORCS7, BPTF, BRD2, BRI3, BROX, BTG1, BTG2, BTG3, BTN3A2, BUB3, BUD31, C11orf24, C12orf57, C12orf75, C19orf33, C1GALT1, C1QB, C1QC, C1R, C1orf162, C21orf58, C21orf91, C6orf132, C6orf62, CA12, CACNB4, CACYBP, CADM1, CALCOCO1, CALCOCO2, CALD1, CALHM6, CALM3, CALML3, CALR, CAP1, CAPN2, CAPNS1, CAPNS2, CAPZB, CARD16, CARHSP1, CASP3, CAV1, CAV2, CAVIN1, CBR1, CBR3, CBX1, CBX3, CCDC107, CCDC167, CCDC186, CCDC3, CCDC34, CCDC59, CCDC88A, CCL17, CCL19, CCL2, CCL20, CCL27, CCL3, CCL3L3, CCL4, CCL4L2, CCN1, CCNA2, CCNB1, CCNB2, CCND2, CCNDBP1, CCNG2, CCNL1, CD1A, CD1B, CD1C, CD1E, CD2, CD320, CD36, CD3D, CD40, CD44, CD52, CD58, CD63, CD68, CD69, CD74, CD82, CD86, CD9, CD99, CDC20, CDC25B, CDC37L1, CDC40, CDC42, CDC42SE2, CDCA2, CDCA3, CDCA4, CDCA5, CDCA7, CDCA8, CDH13, CDIPT, CDK1, CDK5RAP2, CDK7, CDKN1A, CDKN2AIP, CDKN2C, CDKN2D, CDKN3, CDT1, CEBPB, CEBPD, CEBPZ, CENPA, CENPF, CENPK, CENPL, CENPM, CENPN, CENPW, CEP290, CEP55, CEP57, CERS3, CERS6, CFAP20, CFL1, CFLAR, CGAS, CHCHD7, CHD4, CHEK1, CHI3L1, CHLSN, CHMP1B, CHMP4B, CHST2, CIAO2A, CIB1, CILK1, CISD2, CITED2, CKAP2, CKAP2L, CKMT1A, CKS1B, CKS2, CLCA2, CLDN1, CLDND1, CLEC10A, CLEC11A, CLEC2B, CLEC5A, CLEC7A, CLIC4, CLK1, CLSPN, CLTB, CLTC, CLU, CMSS1, CMTM6, CNDP2, CNN2, CNOT6L, CNPY2, CNTLN, CNTRL, COL17A1, COL18A1, COL4A5, COL7A1, COMMD6, COQ10B, CORO1A, COTL1, COX19, COX20, COX6B1, COXFA4L2, COXFA4L3, CPVL, CRABP2, CREB1, CREBL2, CREM, CRIPT, CRYAB, CSF2RA, CSPP1, CSRP1, CST3, CST6, CST7, CSTA, CSTB, CTDSP1, CTDSPL, CTNNA1, CTR9, CTSB, CTSD, CTSF, CTSH, CTSK, CTSS, CTSZ, CTTN, CTTNBP2NL, CUTA, CWC25, CWC27, CXADR, CXCL10, CXCL14, CXCL16, CXCL8, CXCL9, CYB5D2, CYB5R1, CYBA, CYCS, CYP4F12, CYRIB, CYSLTR1, CYTIP, DAAM1, DAPK2, DAPL1, DAPP1, DBF4, DBNL, DBP, DCAF13, DCN, DCTN3, DDAH2, DDIT3, DDIT4, DDR1, DDX17, DDX24, DDX27, DDX39A, DDX3X, DDX3Y, DDX5, DEDD2, DENND10, DENND2B, DEPDC1, DESI2, DFFA, DGAT2, DHFR, DIAPH3, DIDO1, DLGAP5, DMAC1, DMKN, DNAJA1, DNAJB1, DNAJB4, DNAJB9, DNAJC9, DNASE1L3, DNPEP, DNPH1, DPY30, DPYSL2, DSC3, DSE, DSG1, DSG3, DSP, DST, DTWD1, DUSP1, DUSP14, DUSP2, DUSP4, DUSP5, DUT, DVL2, DYNC1LI1, DYNC2I2, DYNLL1, DYNLL2, EBP, EBPL, ECH1, ECI1, EDN1, EEF1D, EEF2, EFEMP1, EFHD2, EFNA1, EGFR, EGR1, EGR2, EGR3, EHBP1, EHF, EIF1B, EIF3E, EIF4A2, EIF4E2, EIF4EBP1, EIF4G2, EIF5, ELF1, ELL2, ELOB, ELOF1, ELOVL1, EMB, EMC4, EMC7, EML3, EML4, EMP1, EMP2, EMP3, EMX2, ENO1, ENTPD1, EPC1, EPCAM, EPHA2, EPHB6, EPHX2, EPN2, EPSTI1, ERBB3, ERG28, ERH, ERI3, ERP29, ERRFI1, ETF1, ETHE1, ETNK1, ETS1, ETS2, ETV3, EVPL, EXOSC7, EXPH5, EXTL2, EZH2, EZR, F11R, F12, F2R, F2RL1, FABP7, FAM107B, FAM111A, FAM111B, FAM162A, FAM174C, FAM89A, FAS, FAT1, FBL, FBXO17, FBXO2, FBXO5, FBXW7, FCER1A, FCER1G, FCGBP, FCGR2B, FDXR, FEN1, FERMT1, FGFBP1, FGL2, FHL2, FKBP11, FKBP1A, FKBP5, FKBPL, FLII, FLNA, FLNB, FMO1, FNBP1, FNBP4, FNIP2, FOS, FOSB, FPR3, FRMD4B, FRMD6, FSCN1, FST, FTH1, FTL, FUBP1, FUOM, FUS, FXYD3, FYB1, FYN, G0S2, GABARAPL1, GABARAPL2, GABPB1, GADD45A, GADD45GIP1, GALT, GAMT, GART, GAS2L3, GATA3, GBP1, GBP2, GCA, GDE1, GDI2, GEM, GGA1, GINS2, GIPC1, GJB2, GJB5, GJB6, GLIPR2, GLUD1, GLUL, GMNN, GMPR, GNA11, GNAQ, GNG12, GNG5, GOLGA4, GOLGA7, GPNMB, GPR137B, GPR157, GPR15LG, GPR183, GPSM2, GPX1, GPX2, GPX3, GPX4, GRINA, GRN, GRSF1, GRTP1, GSDMD, GSKIP, GSN, GSTA4, GSTM3, GSTO2, GSTP1, GTF3C1, GTPBP6, GTSE1, GZMA, GZMB, H1-2, H1-3, H1-4, H1-5, H2AC20, H2AC25, H2AC6, H2AX, H2AZ1, H2BC21, H2BC5, H3-3A, H3-3B, H4C3, HACD2, HADH, HAT1, HCFC1R1, HCK, HDDC2, HDGF, HELLS, HELZ, HERC6, HERPUD1, HES1, HES2, HEXIM1, HGSNAT, HIBCH, HIGD1A, HINT2, HJURP, HLA-B, HLA-DMA, HLA-DMB, HLA-DPA1, HLA-DPB1, HLA-DQA1, HLA-DQA2, HLA-DQB1, HLA-DRA, HLA-DRB1, HLA-DRB5, HLA-E, HLA-F, HLTF, HMGB1, HMGB2, HMGN2, HMGN5, HMGXB4, HMMR, HMOX1, HNRNPA0, HNRNPA1, HNRNPA2B1, HNRNPC, HNRNPDL, HNRNPF, HNRNPH1, HNRNPH3, HNRNPK, HNRNPU, HOPX, HOXA7, HOXA9, HPF1, HPGD, HPGDS, HPS5, HRAS, HSBP1L1, HSP90AA1, HSP90AB1, HSPA1A, HSPA1B, HSPA2, HSPA5, HSPA8, HSPB8, HSPD1, HSPE1, HSPH1, HTATSF1, HTRA1, IARS1, ID1, ID2, ID3, IDH2, IDI1, IER2, IFI16, IFI27, IFI27L1, IFI27L2, IFI30, IFI44, IFI44L, IFI6, IFITM1, IFITM2, IFITM3, IFNAR1, IFNGR1, IFNGR2, IFRD1, IGFBP5, IGFBP7, IGFL1, IGSF6, IK, IL13RA1, IL1B, IL1R2, IL1RN, IL20RB, IL32, IL33, IL4I1, IL7R, ILF2, ILKAP, IMPA2, ING1, ING2, INHBA, INKA1, INO80C, INPP4B, INTS6, IP6K2, IRF4, IRS2, IRX2, IRX3, IRX4, ISCU, ISOC1, ITGA2, ITGA3, ITGAE, ITGB2, ITGB3BP, ITM2A, ITM2B, ITPRIPL2, JMJD1C, JTB, JUN, JUNB, KATNA1, KCNK1, KCNK6, KCNK7, KCTD1, KCTD5, KCTD9, KDM2A, KDSR, KIAA1217, KIF11, KIF13A, KIF14, KIF20B, KIF22, KIF23, KIF2C, KIF3A, KIF4A, KIFC1, KLC3, KLF13, KLF3, KLF4, KLF5, KLHDC2, KLK11, KLRB1, KMT2A, KMT2E, KNL1, KNOP1, KPNA2, KREMEN1, KRR1, KRT1, KRT10, KRT13, KRT14, KRT15, KRT16, KRT5, KRT6A, KRTDAP, KYNU, L1CAM, LACTB, LAD1, LAMA5, LAMB4, LAMP1, LAMP3, LAMTOR2, LAP3, LAPTM4B, LAPTM5, LBH, LBR, LCP1, LDHA, LDHB, LDLR, LEPROTL1, LGALS1, LGALS2, LGALS3, LGALS7, LGALS7B, LGALS8, LGMN, LIMA1, LIMCH1, LIMS1, LIPA, LITAF, LMAN1, LMCD1, LMO1, LMO4, LPGAT1, LRATD1, LRATD2, LRBA, LRRFIP2, LSG1, LSM14A, LSM2, LSP1, LST1, LTB4R, LTBP1, LTBP4, LURAP1L, LY6D, LY6E, LYAR, LYPD3, LYZ, M6PR, MACF1, MACROH2A2, MAD2L1, MAD2L2, MAF, MAGED2, MAGEH1, MAP1B, MAP3K13, MAP3K2, MAP3K4, MAPK13, MARCHF1, MARCKSL1, MAST4, MAT2A, MBIP, MBTPS1, MCL1, MCM3, MCM7, MDH1, MDH2, MEPCE, METTL8, METTL9, MFAP1, MFGE8, MGLL, MGME1, MGMT, MIA3, MIB2, MIDN, MIPEP, MKI67, MLF1, MMP12, MMP9, MNAT1, MND1, MNDA, MOAP1, MOB1A, MOB4, MORF4L2, MOXD1, MPC2, MPDU1, MPHOSPH8, MPP7, MPZL2, MRE11, MRFAP1L1, MRPL12, MRPL27, MRPL32, MRPL34, MRPL37, MRPL42, MRPL50, MRPS18C, MRPS31, MRPS34, MRPS6, MS4A6A, MSC, MSI2, MT-ATP6, MT-CO1, MT-CO3, MT-CYB, MT-ND4, MT-ND4L, MT-ND5, MT1E, MT1F, MT1X, MT2A, MTCH1, MTHFD2, MTLN, MTUS1, MVP, MXD1, MXD3, MXI1, MXRA5, MYC, MYDGF, MYL6, MYL6B, MYLIP, MYO10, MZT1, MZT2A, MZT2B, N4BP2L2, NAA38, NAB1, NABP2, NACA, NAE1, NAP1L1, NAP1L4, NASP, NBAS, NBL1, NBR1, NCAPG, NCCRP1, NCOR1, NCOR2, NDC80, NDFIP2, NDRG2, NDUFA5, NDUFB10, NDUFB2, NDUFB9, NDUFC1, NDUFV2, NECTIN4, NEDD4L, NEK8, NEO1, NFATC3, NFIA, NFIB, NFIX, NFKB1, NFKBIE, NFKBIZ, NFYB, NHERF1, NHSL1, NINJ1, NIP7, NIT2, NKTR, NLRP1, NMRAL1, NMRK1, NMT2, NMU, NNAT, NOC2L, NOP10, NOP53, NOP56, NOP58, NOPCHAP1, NPAT, NPC2, NPM1, NPPC, NPR3, NR4A1, NR4A2, NRP2, NSG1, NT5C3A, NUAK1, NUB1, NUCB2, NUCLEOLIN, NUDCD2, NUDT1, NUDT3, NUDT4, NUDT5, NUDT8, NUF2, NUFIP2, NUP62, NUPR1, NUSAP1, NXT1, OAS1, OAT, OAZ1, OCIAD2, ODC1, OFD1, OGA, OPTN, ORAI3, ORC4, ORC6, ORMDL3, OSTC, OXR1, PA2G4, PABPC1, PABPC4, PACSIN2, PAG1, PAICS, PAK1, PAK6, PALMD, PARD6G, PARP1, PATJ, PAWR, PBK, PCDH7, PCF11, PCGF5, PCLAF, PCM1, PCNA, PCSK1N, PDCD4, PDCD7, PDGFA, PDIA3, PDIA4, PDLIM1, PDLIM2, PDLIM4, PDLIM7, PDZD11, PDZK1IP1, PEA15, PEBP1, PER3, PERP, PEX2, PEX39, PFDN5, PFN1, PGAP1, PGLS, PHB1, PHF14, PHF19, PHGDH, PHLDA1, PHLDA2, PHPT1, PIBF1, PICALM, PIGX, PIK3CB, PIK3IP1, PIK3R1, PIM1, PIM2, PIM3, PIP4P1, PITPNB, PKIB, PKP1, PKP3, PLAC9, PLAGL1, PLAT, PLAUR, PLBD1, PLD1, PLD3, PLEK, PLEKHF1, PLEKHN1, PLIN2, PLK1, PLK2, PLP2, PLPP2, PLXDC2, PLXNC1, PMAIP1, PMF1, PMM1, PMVK, PNKD, PNLIPRP3, PNPLA8, PNRC1, PNRC2, POGLUT1, POLR1D, POLR1H, POLR3K, POMP, PON2, POSTN, PPA1, PPIB, PPIL3, PPIL4, PPL, PPME1, PPP1R10, PPP1R15A, PPP2R5C, PPT1, PRC1, PRCP, PRDM1, PRDX2, PRDX4, PRELID1, PRIM1, PRKAR2A, PRKCSH, PRKD3, PRKDC, PRMT1, PRMT2, PRNP, PRP4K, PRPF31, PRPF38B, PRR13, PRRC2B, PRRG4, PRXL2A, PSAP, PSAT1, PSIP1, PSMA7, PSMC2, PSME2, PTHLH, PTMA, PTMS, PTN, PTPN13, PTPRZ1, PTTG1, PYURF, QPCT, RAB11FIP1, RAB25, RAB27A, RAB31, RAB3D, RAB3GAP1, RAB5IF, RAB7A, RAB7B, RAB9A, RABAC1, RAC1, RAC2, RACGAP1, RACK1, RAD51AP1, RALA, RALBP1, RANBP1, RAP1B, RAP2B, RAPGEF5, RAPGEFL1, RASA2, RASSF6, RB1, RBBP6, RBM17, RBM22, RBM3, RBM39, RBM5, RBM7, RBMX, RBPJ, RCL1, RCN2, RDH11, REL, RELB, RESF1, RETREG1, REV3L, RFC1, RFC4, RGS10, RGS14, RGS2, RHOA, RHOB, RHOC, RHOG, RHOV, RIC3, RIC8A, RIN2, RIOK2, RIPK2, RNASE6, RNASET2, RND3, RNF126, RNF130, RNF138, RNF139, RNF144B, RNF167, RNF168, RNF19A, RNF213, RNH1, RNPS1, RORA, RPA3, RPL10A, RPL12, RPL13, RPL13A, RPL14, RPL15, RPL18, RPL19, RPL23A, RPL28, RPL29, RPL3, RPL30, RPL31, RPL32, RPL34, RPL41, RPL7, RPL7A, RPL8, RPLP0, RPLP1, RPP30, RPS11, RPS12, RPS15, RPS15A, RPS16, RPS18, RPS26, RPS28, RPS3, RPS4X, RPS6, RPSA, RPUSD4, RRM1, RRM2, RSBN1L, RSRC2, RSRP1, RUNX3, RUSC1, RXYLT1, S100A10, S100A11, S100A14, S100A16, S100A2, S100A6, S100A7, S100A8, S100A9, SAA1, SAC3D1, SACK1B, SACK1D, SACK1F, SAE1, SAMHD1, SAP18, SAT1, SBDS, SCCPDH, SDC1, SDC2, SDR16C5, SEC61B, SEC62, SECISBP2L, SELENOK, SELENOP, SEMA4A, SEPTIN1, SEPTIN10, SEPTIN7, SERBP1, SERF2, SERP1, SERPINB1, SERPINB2, SERPINB5, SERPINB6, SERPINB9, SERPINF1, SERTAD1, SERTAD4, SESN3, SETD5, SF1, SF3B4, SF3B5, SF3B6, SFN, SFRP1, SFXN1, SGCD, SGMS1, SGO1, SGO2, SH3BGRL3, SH3YL1, SHTN1, SIL1, SIRT7, SIVA1, SKA2, SLA, SLC16A1, SLC18A2, SLC25A3, SLC27A3, SLC29A1, SLC2A1, SLC2A3, SLC31A2, SLC38A2, SLC38A5, SLC3A2, SLC40A1, SLTM, SMARCA1, SMARCA2, SMC3, SMC4, SMC5, SMC6, SMCHD1, SMCO4, SMG6, SMIM20, SMOC2, SNAI2, SNAPC1, SNRPB, SNRPD2, SNRPN, SNX3, SOCS3, SOD1, SOWAHC, SOX15, SOX7, SOX9, SPARC, SPC25, SPCS3, SPECC1, SPG21, SPI1, SPINK5, SPINT2, SPRY1, SPTBN1, SPTY2D1, SREK1, SRM, SRPK1, SRSF11, SRSF2, SRSF3, SRSF4, SRSF5, SRSF7, SS18, SSPN, SSR1, SSR2, SSR3, SSR4, SSRP1, SSX2IP, STAG1, STARD10, STAT3, STING1, STK17A, STK25, STMN1, STMN3, SUB1, SULF2, SULT1E1, SUMO2, SUMO3, SUN1, SVIP, SWAP70, SWI5, SYNE1, SYNE2, SYNGR2, SYT8, TACC2, TACSTD2, TADA3, TAF1D, TANC1, TAPBP, TARS3, TAX1BP1, TBCC, TC2N, TCEAL9, TECR, TENM2, TENT4B, TENT5B, TET2, TEX264, TFAP2A, TFAP2C, TGFBI, TGFBR3, TGIF1, TGS1, THAP11, THBS2, THRAP3, THSD4, TIMM8A, TIMMDC1, TIMP1, TINCR, TIPARP, TJP1, TK1, TLCD3A, TM4SF1, TM9SF2, TMEM106B, TMEM106C, TMEM11, TMEM126B, TMEM14A, TMEM165, TMEM176B, TMEM204, TMEM242, TMEM263, TMEM59, TMEM9, TMEM97, TMPO, TMSB10, TMSB4X, TMTC3, TNF, TNFAIP2, TNFAIP8, TNFRSF12A, TNFRSF18, TNFRSF19, TNIP3, TOB1, TOB2, TOMM7, TOP2A, TOPORS, TOR1AIP2, TP53AIP1, TP63, TPBG, TPD52L1, TPM3, TPMT, TPP1, TPPP3, TPR, TPRG1, TPX2, TRA2A, TRA2B, TRADD, TRAM1, TRAPPC1, TRAPPC4, TRIM29, TRIM4, TRIM63, TRIM7, TRIP6, TRIR, TRMT10C, TRMT112, TROAP, TRPM4, TRPV2, TSC22D1, TSC22D2, TSC22D3, TSHZ2, TSPAN5, TSPYL2, TSTD1, TTC39C, TTF1, TUBA1A, TUBA4A, TUBB2B, TUBB4B, TUBB6, TXLNG, TXN, TXNDC15, TYMP, TYMS, TYR, TYROBP, TYW3, U2AF2, UBA52, UBB, UBC, UBE2C, UBE2E2, UBE2E3, UBE2F, UBE2G2, UBE2J1, UBE2S, UBE2T, UBE2V2, UBL3, UBTF, UFD1, ULK3, UNG, UPF2, UPF3A, UPP1, UQCRC1, UQCRH, USP12, USPL1, UVRAG, UXS1, VAMP2, VAMP3, VAMP8, VIM, VMP1, VNN1, VPS13A, VSIG8, VSIR, VSNL1, WASL, WDR20, WEE1, WFDC5, WLS, WNT7B, WSB1, WWOX, WWTR1, XPC, YAP1, YBX1, YIPF5, YIPF6, YME1L1, YTHDC1, YWHAH, ZBED2, ZBTB10, ZBTB11, ZBTB7A, ZC2HC1A, ZC3H12A, ZC3H8, ZFAND6, ZFP36, ZFP36L2, ZFP91, ZKSCAN1, ZMYM5, ZMYND11, ZNF106, ZNF207, ZNF385A, ZNF503, ZNF706, ZNF721, ZNF750, ZWINT
